Source: Rummagene, which extracts columns of genes from supplementary tables. Genes are given as human symbols even where the study used another organism, and not in the table's order.

Genes (7): CD19, CD34, CD4, CEACAM8, PROM1, PSMA1, PTPRC
Column: fbioe-06-00192.nxml--Surface_marker

Paper: PMC6305723
